Paper: PMC9846543 (part 2 of 6)
Source: Rummagene, which extracts columns of genes from supplementary tables. Genes are given as human symbols even where the study used another organism, and not in the table's order.

Column: Table1.XLSX-Sheet3-Unnamed_1
Caption: Click here for additional data file
Genes (2162): CACNA1C PSAPL1 PTGIS TRPC4 ACY3 ANGPTL1 RHCG NR1I3 MC4R CLEC3A GLUL BTNL2 NME4 SMPX KLHDC8B NUDT11 MEP1A ZNF662 CPXM2 AHNAK HRCT1 MINDY1 ST6GAL2 SPRR2A CALD1 FMN2 GRIK3 NRSN1 ANKS1B HPGD ZBTB47 DUSP21 LDB3 SERTAD1 CIMAP1C PGLYRP3 CMA1 ARPP21 RTP1 MAPK3 SDCBP2 PDE3A MT1H RBPMS CSTA LCT AMER2 SLC2A7 EHD3 CCDC110 CHST9 CHRM4 TMEM79 TMEM132C AQP11 DSP CPED1 C1orf116 HSPB1 MAGEE1 PKIG DMKN LRRC3B LY6D CNTN2 TMTC1 FABP4 PMP2 CSRP1 CCDC107 CD164L2 NKX2-3 LIPF GKN2 LPAR3 RTL5 ZEB1 PACRG NNAT SLC17A7 CASQ1 KRT20 TMEM82 CYP1A1 RASL11B SMDT1 THRB CHAD SFRP5 PPP2R2C CNTN1 SLURP1 GPR62 WNT6 MYH7 DYNC1I1 OLFML3 ELOVL4 LTB4R DNAJB5 SPRR2D SYT10 UGT2B17 MYL2 ATP2B3 RNLS SLC2A5 ACOX2 GPR17 NKX6-2 PRRT1 TMEM132D SLC3A1 AKR1C3 NFASC IL38 FBXL7 SSC5D GAMT TRIM50 EML1 PNLIPRP3 BAALC SLC28A2 SLC22A17 LRCH2 SLC6A19 ASPA HACD1 STOX2 TMEM120A FKBP5 NLRX1 PGR DCT PDLIM2 CCDC160 TMEM47 TMEM151B BAG3 JUNB FOLR2 BBOX1 CH25H GFRA1 EFS COL4A5 ARHGDIG ZFPM2 SLC2A4 JUN GRIK5 TNS1 JCHAIN SYT16 TMEM40 MLN TRIM29 GAL3ST3 NCAM1 IL1A GRIA4 DUSP1 PDZK1 FERMT2 FAM110B EPS8L1 FLG WDR17 GLRX NR1H4 C1QTNF2 GLI3 PGM5 FAXC MALRD1 SLC5A5 TM4SF20 SPRR3 C1QTNF9 PODN EPB41L3 SBSPON GAST ITM2A RIPK4 ANXA1 ADH7 MEP1B EFCC1 TPD52L1 FOXF1 TMEM229A REEP6 ASAP3 TIMP4 PCARE AK5 TACR2 OLFM3 KRT33A CYTL1 CAPN14 FABP5 CLEC10A CXCL17 HIPK4 ITIH5 SLC5A11 SHISA9 PDE2A INKA1 SMTN TMEM238L ABLIM3 KCNQ5 FOXP2 CCL11 IL6 CHRNB4 CHL1 CLDN5 TMEM150B MYZAP CCN5 ATP2B2 BNIPL ZBTB7C MMEL1 CPE SPRR1A FAM229B LPAR1 ADAMTS8 IL19 TRIM74 ACMSD RGN COL4A6 OR2W3 RYR3 NCCRP1 TCEAL3 ENDOU MME ST6GALNAC6 DEFB131A HHLA2 XKR4 LTBP4 MLIP MUC21 FBXO32 BCAS1 WDR49 GADD45G TLE4 TPSB2 CD300LG NRG4 SPINK2 TGM1 HOMER2 LGALS9C CYP2J2 C11orf96 DAPP1 APOA4 CBX7 DHDH COL6A5 PRAC1 TRPC1 PTPRZ1 NTNG1 STK32B PEBP4 CNR1 MXI1 MYMX DCAF12L1 CA14 IL17B DZIP1 SMIM24 SASH1 KRT76 PID1 CYP2C9 ARG1 TMEM255A PTN C14orf39 PCDHGB7 SLC16A9 SETBP1 C6orf58 SFRP1 MT1M AKAP19 FAT3 CLCA2 TUNAR FMO5 SPACA9 CHGA TM6SF2 SNTA1 HSD17B6 PINK1 HCAR2 CKM TWIST2 SPEG ITGA9 S100A9 SMLR1 TMEM154 CYP2C18 TPSD1 C1QTNF7 SERPINB13 LURAP1 LHX5 KCNJ15 ERICH4 CYSLTR1 KIRREL3 ZFP28 SLC7A14 CACNB2 MIXL1 ARHGAP10 SNCB PCDH9 FUT9 WFIKKN2 OTOP3 SLC6A4 COX7A1 IGFL1 CASR NKAPL NPTX1 ADH1C SMYD1 LRP1B PRKG2 KRT24 ESRRG KLHL10 POU3F1 AKR7A3 HCN1 KCNB2 LDHD NIBAN1 MLNR GLOD5 AMTN STAC2 P3H2 ATP12A TSHB C16orf54 PDIA2 GPR12 PIM1 PDZRN4 PCP4 AADAC PALM MYOM2 PRKN HBM ATF3 CLEC9A RXRG SMIM28 LGALS9B PDLIM4 POPDC2 KLHL4 NRG2 SFTPC LRRC19 INSC CDON DUSP5 ST3GAL3 SULT1B1 S100A2 USP2 HSPB8 HIF3A PRR4 ACADS TNS2 ENAM WNT4 ZBTB4 LRRC4 FBP1 MT1A RGMA SUSD2 CDHR5 ZFP36 CDKN2B ASPG ALPI TBX10 SCARA3 SLC5A7 IGLL1 FMO2 DLC1 ADAMTS1 VSTM2A AKAP12 ALDH6A1 NEXMIF GGTA1 SH3GL2 REP15 CA7 IL36B CRY2 SPRR1B LY6G6C CDH10 LVRN TP63 RYR2 CRYGD PDE9A GJB5 ANK2 VGLL2 ANGPT1 ECRG4 MT1E GSDMC SYTL5 PHGR1 KCTD8 CST11 ZNF365 SORCS1 TMEM59L SORCS3 SOCS3 SCG2 IL36RN CSRNP1 SMPD3 ACBD4 AQP10 SYNC ADAD2 NMBR TAGLN NR4A3 C11orf86 SLC52A1 HAND2 SLC2A2 ADAMTSL4 SNURF MS4A2 ICA1L ACADM NOVA1 SCN2B TAGLN3 SSTR3 EVPLL APOBEC1 NCALD GPRASP2 ADRB2 SOX17 ACADSB PRPH PLD5 TMEFF2 FRRS1L CTXND1 ZNF331 ZSCAN18 GJB2 DPT TFF2 EPGN MAP1B HTR3B LYVE1 GSTM2 SLC9A9 CCKAR PER3 RNF112 TSPAN2 C3orf18 HSPB7 NXPE4 TPRG1 C22orf23 SLC6A11 SCHIP1 NKX3-2 AARD SOBP TMOD1 DHRS7 TOX TMED6 MAGEE2 MUC15 HOXA4 PKIA ACSM6 ASB11 PNOC CMKLR2 ACTG2 GRID2 ALKAL2 PLA2G12B GPM6A LORICRIN SULT1A2 CPEB1 TMEM100 GAS1 RRAD RERG ASPDH NTN1 TEX26 MOGAT2 MT1X OTOP2 CLMP S100B MSANTD1 OPCML ENPEP GSTA1 PCP4L1 SPAG8 SYPL2 SLC46A2 ELAVL3 CKB TMEM37 CFAP221 ADH4 PDE5A ACAA1 CILP NSG2 ADAMTS15 FGFBP2 ARHGEF25 TCP11L2 CALY ACTA2 HEPACAM NPR3 KDM8 SULT2B1 SLC5A4 SAT2 UGT1A5 TTC36 MT1F HSPA2 NPR1 KLC3 CDH19 SELENOM SALL2 RPRM AXDND1 CHRNA3 ACY1 LGI4 CFD TXNIP ENTREP1 FGF14 CADM2 TTLL7 NAALADL1 RBPMS2 PRAP1 SYNM LGALS7B CAP2 ASTN1 NXPE2 MYOZ2 ACER1 KRT78 ACACB RHOJ LGI1 PEG3 ALOX15B PDLIM3 BDH2 ENPP3 SPAG17 CYB5A VIP AS3MT VAT1L MALL STARD9 TIPE3 VILL RADIL CCDC178 GPR15 ENPP6 CDKN1A RCAN2 SCARA5 MAOA GSTA2 ITPR1 HFM1 C3orf85 KRT15 TM4SF5 FBP2 LCE3A NLGN1 ACADL LHCGR HEBP1 RASGEF1C TMT1A LEAP2 ZNF835 TENM2 SYNPO2 KRTAP3-2 ACKR5 NCKAP5 PGA3 ROGDI INMT TXLNB ACOT12 FCRL2 PDZRN3 NEFL PLEKHO1 KLF15 NDST3 NEU4 PDE4C GPR135 ITGB1BP2 XPNPEP2 CSTB PTGER3 RGS9BP ARC AMOTL1 ADRA1D ATP1B2 NT5C1A C1orf115 GNMT MPP1 GCNT2 PRIMA1 KRT16 SLC13A2 FYCO1 SNRPN P2RX2 TMEM71 CYS1 CFAP20DC GRIN2A CIDEC MAP3K20 ZSCAN31 DCLK2 ANTXR2 PHF21B N4BP3 RBKS TMEM220 SUSD4 LPP PRKAR2B SCUBE1 TUBB2A CORO2B MT1G TMPRSS11F ACSM5 LYPD3 KCNJ13 RNF222 SLC6A1 RASL12 KLK11 ZBTB16 GFRA4 TPSAB1 UBE2QL1 CGNL1 SLC17A8 TFAP2B CC2D2A TM4SF4 KRT3 SEMA6D IRX1 UGT2B7 ARLN PRKCB FAM3B MAPK10 PRADC1 CRISPLD2 TUB NAP1L2 CELF2 ANKRD65 PI16 GDPD3 CACNG7 GPT MRGPRX2 CES1 PINLYP TACSTD2 KIAA1614 KCNMB1 CDH20 PPP1R3C ABTB3 TRPC5 NHERF4 GLYAT SLC25A34 FOS ZNF540 PCK2 RANBP3L GPRASP1 CORO6 PITPNM3 DNAJC18 ASB5 TUBA1A CNFN HRH2 FRMD1 TPM1 SCUBE2 TMPRSS11A FAT2 OAT REG3A CA11 ANGPTL4 STMN2 CABP7 SPINK8 ATP4A GNRHR RAB37 DNASE1 MLLT11 LIPI PENK GPX3 GRIA1 CCL14 FNDC5 SNX31 LRRC66 CWH43 AQP4 C8G NAP1L3 MEIS2 DSTN MMP28 MT-ND6 KRT31 GIP KY MTTP ACSL5 PTH1R PBLD TMEM25 SULT1A1 TP53I3 RAB6B GPR22 SYTL1 SERPINB2 GRIA3 DIRAS3 TPO GKN1 SRPX SERTM1 FCRL4 CIMAP2 RGMB DHRS11 DMPK LRRC4C LTC4S SCNN1B ARL4D EPHA5 CHP2 C17orf78 CHST15 TRIM40 ALDH3A2 GSG1L PPP1R12B ETNPPL MUSTN1 MMP27 GHSR BPIFB1 CERS4 GLIPR1L2 TENT5B GADL1 AFF3 ABCA8 SGCG CLEC3B APOA1 IGSF11 CEACAM18 NBEA GADD45B CLEC4G LMO1 KCNIP4 SLC51A ITGA8 CNTNAP3 DCAF12L2 CA1 GSTA3 ANO5 NAT8 GUCA1C SERPINB11 ABHD6 UGT1A10 SOX5 MPC1 ARHGEF37 LDOC1 MYRFL SLC26A7 CYP2C19 SRY SLC7A3 FRMPD3 SNCG RORB CTSE KCNIP3 OSGIN1 C7 DEFA6 NPPC KRT77 MAP6 PIRT TMEM74 TSPYL2 KIT BMP5 ATG9B HLF CIMIP2B KCNA4 ETFDH GLP2R SYNJ2BP-COX16 CRYBG2 NDST4 BMPER CLDN17 NKX3-1 SLC8A1 SLC30A10 SPART USP9Y MRGPRX3 CDO1 ADCY2 LYNX1 F11 NUGGC MYL6 SLC35F1 ILK NPY5R OTC IRAG1 CD79A SLIT3 GPR155 TMC3 RNF122 ABCA4 EIF4E3 ID3 GALNT15 CIDEB GDF7 MYEF2 FHL1 HBA1 ASIC5 SLC7A9 PCK1 IRX4 KRT13 CAB39L ENTPD3 ZNF385B REEP2 IGFBP6 THRSP RIPPLY2 PLXNB3 PYGM KRT6A PPP1R14D PLCL1 EDN2 TMEM196 DPY19L2 SKIDA1 FAIM2 TRIM73 LCE3D CALML3 SSR4 MKX SLC39A5 NRXN1 SGCE ACP3 ZCCHC24 SPATA4 SERP2 GRIK2 TNFRSF17 ALDH3B2 DIRAS1 PCDH10 NHERF1 TCEAL7 CLDN15 TMPRSS11E CASTOR1 EDN3 PLCD1 SYNE1 MICALL1 PSCA KRT73 CHD5 FILIP1 CPA4 TCEAL6 DSC3 SCNN1G DPEP1 TNXB HSPB2 DCHS2 KCND3 CCL21 NPTXR C1QTNF4 CMC4 ARHGAP40 BEND5 KIAA0408 DTNA HTR1E DUOX1 ABCB5 GSTM5 RBP7 IRX3 CEACAM20 RSPO2 KAZN NDRG2 HSPB3 MYOZ1 PHYHIP PGA5 LCN10 SLC27A6 KANK2 SLC25A20 CNRIP1 FXYD6 FRMPD4 CABCOCO1 CPO MYL9 AKAP6 ZNF677 VSIG1 LCE3E FBLN1 URAD SOSTDC1 UNC5D MAOB ZP1 CCDC9B LRRC52 CXCL14 AQP7 TOM1L2 TCF7L1 AGTR1 GALR1 CROT MAF FNDC4 VPREB1 ANGPTL7 FOXD3 SH3BGRL KCTD11 PLIN1 PABPC5 RTL8B AOX1 ANGPTL5 EPM2A SST GGN B4GALNT2 SLC24A5 TSPAN18 PDE1C PAMR1 KCNK3 SYNPO2L SIDT2 TUBB6 BAG2 PITX1 SPMIP8 RAB38 CALCOCO1 CRYBA2 BARX2 DSG3 KCNQ4 ATP4B GPD1 MATN2 SLC39A2 SPRR2E P2RY2 DAAM2 OGN NIPSNAP3B NLGN4Y FAM25C LHFPL7 SLC2A12 NUDT10 KLRB1 SLC60A1 KLF9 PVALB TSPAN7 JSRP1 KCNMA1 SLC15A1 BPIFB2 CAVIN2 CLCA1 ANXA8 RTL3 PKP1 GPR52 KLF10 MASP1 POU6F1 CRABP2 RNASE7 SCGB2A1 HDC THSD4 CYP4F12 ADCY5 STMN4 LRRC2 TAC1 MYRIP LYLDT1 CBR1 GIMD1 AR MFSD2A BLVRB UGT1A8 ADRB3 KRT6C SGCA CCK MCC BMP6 A4GNT SULT1C3 GDPD2 RAB9B FOXI2 BHMT2 CADM3 ALDOB MADCAM1 P2RY1 KLF8 ABCG5 TAC3 CACNA2D3 B3GALT4 NEXN PMP22 ALK ZG16 PRH2 CACNA1H RPS6KA6 PPL LNX1 KRT6B KLHL30 MEIS1 SLAMF7 ZCWPW2 FAM135B KCNA1 CTF1 C16orf86 ADCYAP1R1 GHR CRCT1 ANKRD40CL DYNAP KCNA2 TACR1 F13B ANGPTL3 NME5 GABRA1 NCS1 DTX3 BEST4 ARG2 FLNA PLA2G5 GPR20 MT2A HSD17B2 BCKDHA CSPG4 MMRN1 PALLD ANKRD35 SLC25A23 ESRRB KCNB1 CNKSR2 ACER2 GNA15 ADTRP MFAP4 RHAG TNFRSF13B DPP10 MS4A18 RAB30 SMOC2 BTNL3 CLVS2 VEGFD VWC2 SPINK5 CXCR2 TTC9 AIF1L MAFF ZNF853 PCOLCE2 ARHGEF26 KLK12 PRDM1 SLC10A6 TMEM8B RDH5 MTUS2 RERGL PAX1 GPR78 MYO1A ANPEP KRT32 TGFBR3 MTURN CMTM5 S100A14 TRIM55 TMPRSS11B INKA2 AGMO TMEM253 HRNR SHBG CDHR2 GUCA2B GNAO1 ADIPOQ IL1RAPL1 CASQ2 CNGA3 HTR4 SPAG4 NTRK3 LONRF2 CCDC69 METTL24 CLUL1 RGS11 GCNT4 FRZB DGAT1 PRSS27 TMEM240 RDH12 SOX21 RAET1L PTGES3L CLTB PGLYRP4 PBXIP1 CERS3 SLITRK4 IL16 CNTFR WFDC5 GLRB SLC10A4 FCGBP PTGDR2 SDR9C7 APBB1 SV2C SHF GJB6 PHLPP2 NIPAL4 SLC25A42 DPP4 KLHL40 TCN1 GFRA3 DERL3 MEI4 SLIT2 PAIP2B PAK5 CHST5 HOXA2 SCN4B INPP5A NMRK2 GBP6 GTF2A1L KRT79 PLA2G4D SCGB2A2 MZB1 EGR1 ENPP7 LY9 OSR1 CCR10 C14orf132 C8orf88 CD207 CIDEA LTF CDHR3 GALNT17 MCAM KRT222 ZNF135 ZDHHC15 TENT5C STUM GFOD1 PLA2G2C AP1S2 IMPG2 PER1 NKX6-1 ALOX12 NLRP6 SULT2A1 G6PC1 OSBPL1A WFDC12 SIGLEC6 SOD3 SATB1 CRNN EPHX3 UGT2B15 TP53AIP1 GRHL1 LMAN1L SLC1A7 FGF2 CHADL MST1 PGC RGS2 ATOH8 MS4A8 KCNH2 FAM180B PDE1B WNT3A CHRM2 P2RY12 SLC46A1 PCDH11Y ABCA9 LCN6 CTSF TMEM92 ZNF471 CTSG GCOM1 KCNIP2 FAM13A SLC13A4 HMGCLL1 FOXF2 KAZALD1 PDK4 PTCHD1 KLK13 MYH11 MAMDC2 ABCG4 GAP43 FNBP1 TFF1 SLITRK5 FCER1A GUCA2A UGT1A7 CDKL2 MAB21L3 GREM2 NPAS1 SCIN PNCK GNG8 RASD2 PRNP ACKR4 CHRM1 CRYBA4 SH3BGR CKMT2 FEZ1 ANXA10 NMUR1 C16orf89 SOWAHA UPK3B TUBB4A S100A12 SLC51B GCSAML FLG2 NECAB1 CRYL1 CYP27A1 DHRS7C RORA ZDHHC22 VIPR2 B3GNT8 PLSCR5 FABP12 CARTPT ZBED2 NPY2R KLK8 CDH8 AMPD1 RAI2 SHISAL1 PLP1 KCNK7 KPRP MID2 TNFSF12 EML5 ACOT11 IL11RA ASB2 CEBPD MEI1 B3GAT1 PLCXD3 TKFC MPZ ADAMTSL1 CAMK2A DYNLRB2 FEZF2 MYOCD SLC23A1 GRP MXRA7 SNTG2 TCEAL1 ZNF536 GPLD1 MORN5 MSRB3 NPAS3 NACAD LEP PCDH19 RBP2 MAPK4 ABAT KCNJ16 HADH CLTRN KCNE4 PCSK2 SORBS1 FOXE1 KRT1 ASB16 FGF5 BFSP2 NACC2 NPC1L1 INSYN1 KRT35 ID4 UGT1A3 DEFB124 KHK ME1 KCNN3 SACK1C ATP13A5 JAKMIP2 S100A8 CCL2 CLIP3 PLPP7 C3orf70 DDR2 USH1G DSG1 ENHO INAFM2 PCDHA3 SMARCD3 C22orf42 MSTN INA CPA3 RGS4 KLF4 SIT1 CDH18 PNMA6F ATRNL1 ATP2B4 DHRS1 SIGLEC11 TUBAL3 NAP1L5 ARSF NPAS4 PRUNE2 KCNE2 SYNGR1 SGK1 CCBE1 SEC14L2 PXMP2 MICU3 EPHX2 NEFM EVPL AKR1B15 ENTPD5 FOSB ZCCHC12 PDZD2 SEPTIN5 ASXL3 SPHKAP IL36A TMEM35A DACT3 RPS4Y1 PKHD1L1 SNAP91 ACKR3 BTNL8 SLC16A6 ALDOC FOLH1 GEM CHAT SPINK7 PPM1K ISL1 BTG2 COLEC12 CCDC146 LRRK2 LAYN FXYD1 CIBAR2 DIXDC1 NR2F1 CAPNS2 KLRF1 EMILIN3 ATP13A4 HPCAL4 IKZF2 UPK1B MYOT PHOX2A MS4A10 FADS6 NIM1K TSLP MAB21L4 ECM1 FGL2 OR2L13 PTGR1 TRPV3 CREB3L3 PRELP CYP4F2 CITED2 ADA ACKR1 FAM117A TREH CPNE5 SMIM5 SLC28A1 AKR1C1 LIMS2 CLIC3 CRISP3 VXN NCAM2 FBXO27 TMC1 PPP2R3A JPH4 PRRT4 AOC3 ITLN2 BNC1 NR0B2 COL21A1 WNT9A HOXA5 ZNF626 RNF180 EIF1AY PKNOX2 DSC2 ZNF185 MT3 KCNK16 RFX2 CLIC6 PRDM8 REEP1 RECK RAET1E EMP1 CRHBP BMERB1 MYOM1 CFC1 GSTM1 EMP3 SLC16A7 BDKRB1 CAVIN1 ENTREP2 PPP1R3G CCER2 MPP7 RIMS3 SLC8A2 SLC25A4 MPDZ UGT1A4 GABARAPL1 MAPT IGLL5 CAPN13 ABI3BP ADRA1A FCRL5 CLIP4 GSN CLU APOBEC2 TMIGD2 FAM3D LGI3 ADGRB3 VLDLR LAMB4 RPTN GPM6B KAT2B SI AVPR1A FABP1 DMGDH CCNA1 TMEM252 ANKRD9 GYPC PIGR ATP1A2 GPIHBP1 SERPINB4 BARX1 NRP2 ABCA6 STON1-GTF2A1L FAM13C MPP2 CCL25 BCO1 ITGA7 AQP3 SOAT2 TP53TG3D PLAC9 LRRTM1 AHNAK2 PLA2G10 SERPINB3 VIT UNC13C NFIA MAB21L2 LHPP FAHD2B HOPX KLF2 SHISAL2B MRO KLHDC8A PMM1 XDH EPHA7 TMEM236 MYLK ASAH2 CYP4F22 ELL2 FETUB GPER1 CARD18 PLIN4 ATP6V1G2 DMD PDZD4 PTX3 TCEAL2 CCKBR GLIPR2 ARMCX1 DLG2 ZNF582 TXNDC5 SLC7A8 IL20RB CSRP2 ETNK2 CNTN3 ID1 PARD6G BMP3 MRGPRF HTR1B IL17D DENND2C PLAAT2 FFAR1 SLC35G1 FLRT1 DAB1 CNTNAP3B PLCD4 GFRA2 ITGB7 PHOX2B KL RILP AADACL2 UGT2A3 C1QTNF3 BLK CYP4F11 SACK1A TEF ADH1B MAGEH1 FAXDC2 TP53INP2 LRFN5 MXD1 SMIM10L2B ACE2 HS3ST6 GPR146 RHOV SCEL ATCAY GLTP WSCD2 LRAT MAGI2 CCDC13 VSIG10L PPM1L CD27 HBB ABCG2 RNF150 RGS5 TMEM63C TTC22 LMOD3 SPAM1 CYSRT1 NRXN3 JPH2 APOB KCNN2 LIFR KLHL13 DCN KCNA5 PRICKLE2 F13A1 HAS1 GPAT3 APOC3 SYNDIG1L GABRA5 TRARG1 TNNI3K PM20D1 PAX9 SPARCL1 TSHZ3 GPA33 ANKRD63 MAP7D2 MAP1A ZNF454 PBX1 CLCNKA LRRC3 GPR87 ADHFE1 CDA FAM181B LARP6 SCGB1D2 VSIG2 JUND COPZ2 MRGPRD UGT1A1 RND2 RIMS1 EPHA6 CAND2 SERPINB12 SVIL SLC18A3 JDP2 C14orf180 VSIG8 ZNF750 UNC45B CD36 FAM107A PDE7B IL1RN SLMAP CES2 C15orf62 PPP1R12C TGM3 KRT2 GOLGA8N JAM3 SMIM10 A2ML1 MKNK2 SFN TBL1Y JAM2 ROR2 KLHL34 PLAAT1 NEGR1 GGT6 COL23A1 KRT5 AKR1B10 VSIR ANKRD31 CAPN9 NSG1 RASGRP2 SPINK6 DGKB SH3GL3 TCF21 EFHC2 GHRL BOC DNASE1L3 TBX5 FRMD6 SLC26A3 GYS2 ANKRD37 CTTNBP2 PTGDS CFL2 CPB1 PDLIM7 RNF225 SMIM10L2A NR0B1 IP6K3 CLEC20A HPSE2 CYP4B1 CES3 SLITRK2 FGF10 MAL TPSG1 RNF223 ATP6V0A4 PIANP FAM110D SORBS2 SLITRK3 RHOB NIBAN2 S100G NOS1 DAPL1 RNASE1 DOCK3 KLHL41 GRHL3 ZMAT4 YOD1 CHODL BST1 SHISA6 KIF5A HPGDS KCNA3 ADGRG4 ANXA8L1 PDXP CLCA4 CYP2D6 FSIP2 ARHGAP20 PPP1R1A TCEAL5 KCNMB2 POPDC1 BHLHA15 TMEM132E COXFA4L2 HTR7 DUOXA1 BEX4 FOXN1 GH1 FAM25A AVP PDILT TENM1 ACTN2 ADAMTSL3 RAB27A RBM24 RNF186 ANKRD53 RAET1G RBM20 FAM177B CRYAB CBLIF SELENBP1 S1PR5 BTD PPP1R14A NCR3 NPY PAQR7 KRT72 COL19A1 PTPN13 STON1 TIMP3 TPM2 NR4A1 DEFA5 PTGS1 CYSTM1 SERTM2 SOCS2 MAST4 BPIFB6 HSPB6 MAB21L1 PPY ACTC1 FLNC SPTSSB GNAI1 PGA4 SLC6A15 GPR15LG NDN NAT2 TSC22D3 CYP11A1 ABCG8 LRRN4CL POU2AF1 LRRC10B FZD10 TINCR MAP1LC3C SLC37A2 DPP6 TIAM1 CRTAC1 PSD MPIG6B SELENOP ABCC9 CTNNA3 GJC1 CYP3A4 SYT15 TMPRSS6 CYBRD1 IL12A FGFBP1 TAS1R1 GDF10 AVPR1B DCLK1 BCHE PTPRS F10 PIP4P2 HAPLN2 MGAM WFDC1 SLC6A13 FBXL22 PDE8B ART3 DUSP19 ITPKB INPP5J CPNE6 SPON1 BMPR1B NXPH3 TGM5 PTF1A SLC12A1 ARK2C RSPO1 IVL SERPINB10 MT1B CA2 ADAM33 SLC5A1 DGKG PEPD TMEM108 FAM161B RNF217 SNCA SSBP2 ADARB1 PRKAA2 IGSF10 RGS9 DGKA C1QL1 PLIN5 ACE CAV1 MPPED2 ADGRL3 SLC5A9 PTGFR MUC22 FAM149A P2RY14 PDGFD SSTR1 LRRC38 MS4A15 EGR3 NDRG4 DMRTA1 GNG7 SEMA3D GRPR ANGPTL6 CNN1 CHRDL1 OR5K2 MAS1L RIC3 TAFA4 LMOD1 ALDH3A1 MFAP5 LILRB5 CD1A SLC9A4 GPR26 SECTM1 TMPRSS11D GPR25 SCN7A SBSN FABP2 BTC ATP5PF MYL4 FAM124A ICAM3 LMO3 LY6H ARHGEF4 PLPPR5 DES PKLR NRG3 RBFOX3 PADI1 B3GNT6 NCR2 KRT4 MYOC ELAVL4 GNAZ SUPT20HL1 HOXC5 CDHR1 TST PHYHD1 AKR1C2 TMPRSS15 CXCL12 NGB NR3C2 GRIA2 PPP2R2B LANCL3 SPAG16 MGAT4C TGFB1I1 SIX2 SMAD9 ZNF483 TIMD4 WASF1 LIX1 UPK1A ERLN CNGA1 PLN CEND1 RAP1A MYL3 HBA2 ZNF385D CBR3 SSUH2 IRF4 SOX15 HS6ST3 DUSP26 SHISA3 LGALS7
